Gene lists read by software from the paper's tables and supplementary files (Rummagene). Names were converted to human gene symbols, whatever the organism studied; row order is not kept.

Genes (39): ATP1B1, CALN1, CC2D1A, CLPTM1L, CSNK2B, CTCFL, CYP4F12, DIRAS1, FIP1L1, FRK, FUZ, GEN1, GPC6, GPX2, GPX7, HOPX, KCND3, MCF2L, NDUFS4, NLRP1, PCDHGB2, PROZ, RPH3AL, SLC22A23, SLC26A1, SLFN12, SNRPN, TBCA, TCERG1L, THAP6, TNFAIP2, TOM1L2, ZFHX4, ZNF160, ZNF311, ZNF331, ZNF408, ZNF470, ZNF501
Column: msystems.00312-25-s0005.xlsx-Sheet1-Unnamed_2

Paper: PMC12282056
